Source: Rummagene, which extracts columns of genes from supplementary tables. Genes are given as human symbols even where the study used another organism, and not in the table's order.

Genes (8): ACACA, ACTB, B2M, FASN, HPRT1, SCD, SDHA, SREBF1
Column: nutrients-16-01614.nxml-Table_1-Gene

Paper: PMC11174572
